Paper: PMC7484012
Source: Rummagene, which extracts columns of genes from supplementary tables. Genes are given as human symbols even where the study used another organism, and not in the table's order.

Column: NIHMS1612533-supplement-1.xlsx-Supplementary_Table_2-Gene
Caption: larger than 10kb and have more than 4 copies (CN>4) above median sample ploidy (**Supplementary Table 1**)
Genes (35): ARID5B, ATM, BMP5, BRF2, CCND1, CCND3, CCNE1, CDK4, CSE1L, EGFR, ERBB2, ERCC2, FOXP1, HMGA2, IGFBP1, IRF4, KCND3, KMT2A, MDM2, MDM4, MMP8, MYC, MYCN, NFATC2, NFKBIA, PAF1, PDGFRA, RORC, SBDS, SCAND1, TADA2A, TBX2, TET1, TNF, TNFRSF13B
